Paper: PMC13597298
Gene lists read by software from the paper's tables and supplementary files (Rummagene). Names were converted to human gene symbols, whatever the organism studied; row order is not kept.

Column: 41598_2026_58159_MOESM2_ESM.xlsx-Supplementary_Table_5-Unnamed_2
Genes (114): GPSM2 SYMPK CERKL TBCEL BCL3 OSBPL9 SPTBN4 MYOM2 TREM2 ARHGEF38 BCAM AAMDC UROC1 TMEM87A ATP7B CELA2A KHSRP FOXH1 BLTP2 DDX4 FAF1 ALMS1 POLQ ZNF235 CLPTM1 AKAP8L TOMM40 SMC5 HLA-F PPFIA4 TPRX1 APOE INTS4 HSP90AB1 FLG2 TPI1 CASKIN1 GXYLT1 LIPG GFY ABCA13 DHRS2 TANC1 DYNC1H1 C17orf107 PEX14 ATAD3A RSF1 COA7 ZFP57 HLA-DQB1 OR1L6 SLC2A5 AQP7 PITRM1 DACT2 CBLC ZNF714 APOC4 NTAQ1 TDP1 OR51A2 ZNF233 PRPF6 RNF207 BAAT RORA SETD1B BCL6B FEZF2 IQCH ADGRL4 C2CD3 BSX MUC12 DST SHMT1 ATXN1L SLC6A11 NECTIN2 ZNF430 TTC27 OAS3 SGSM1 DMRTA2 RYR3 AGR2 PPARA PRR22 NUP153 ABCB5 SYT8 ZNF221 NPHS1 TTC3 MUC4 CEP295NL ZCCHC24 SLC37A3 UBL7 RALGAPA2 STAG3 CYP3A4 FSTL1 FLNB PVR RPAP1 KLHL33 SIGLEC5 OR5J2 SASH1 GALC AQP11 GPR33

Column: 41598_2026_58159_MOESM2_ESM.xlsx-Supplementary_Table_6-Unnamed_2
Genes (168): EIF4H DERA XPO1 TOP2B ZDHHC11B CWC27 ADAP1 FAH COX10 SLC22A7 GTF2H5 FILIP1L TPCN1 VWA7 SYT11 TDRD10 SPMAP2L SPAG6 SLC17A8 MCM4 ITGB4 INF2 CCNL1 ASB14 NUP98 SRGN DIP2A C1QTNF9 PGM1 BTBD8 POLN DMRTA2 NFATC1 HPS1 PARM1 TMEM40 OR2T10 SCO2 TDP2 C5 SGPP2 RNF213 SNX10 HEATR5A OR5K2 GPX7 CXCR5 AMZ2 FASLG FYB1 FNDC5 RAB36 SYT10 CD244 CSRNP3 SAG ZNF90 ASB10 PRKCE CABYR PHF21B RNF38 NEK10 SUFU ELMOD1 CTRB2 MSLN XRCC2 ATP7B CASKIN1 MXD4 COL24A1 PLEC ZC3H4 ALCAM COA7 IL18R1 CHTF18 BRWD1 RBM6 SASH1 DGKA ZNF721 STK32B FAT4 KIF14 RASGEF1A ADGB PTPRB TREM2 ARMC9 ALDH3B1 BAAT HNRNPM MAP4 KCNH4 PGBD5 LAG3 FERMT1 SYT8 NOL8 WDR17 VPS13C ARHGEF16 PSMF1 ATP6V1F ELN PIK3R5 GRHL3 COTL1 NACA CUX2 MAPRE1 ZNF880 EYA1 PPM1H TBCK ANKRD13B ACSL1 GCGR SLC22A13 CAMK2D VAV1 SERINC3 DDX4 ITIH4 CHCHD5 KDM2B MTOR ACVR2B HPSE MACF1 CAPN15 GART SYMPK GNAI1 CD163 FAM184B ALPK1 NLRC5 UQCC4 LRBA EPN3 ADAMTS7 TSGA10 SMURF2 ALOX15 PKHD1 SIRT1 DNAJC6 ABCA1 WNK1 GOLGA6B FLT1 NCMAP TWSG1 ACBD3 APOE RICTOR CYTH2 FRMPD1 CHAMP1 OR51A2 ATG2A CEP15 COL19A1 SERPINB3 YWHAB
